Paper: PMC4513380 (part 1 of 2)
Gene lists read by software from the paper's tables and supplementary files (Rummagene). Names were converted to human gene symbols, whatever the organism studied; row order is not kept.

Column: 12859_2015_673_MOESM2_ESM.xls-Sheet1-Table_S2_Phenotype_Prediction_Sample_Known_from_humsavar_and_predicted_by_GESPA_phenotypes_of_1080_nsSNPs
Genes (107): WAS TBX1 KCNJ11 PAX3 OPN1SW ATP7B USH2A ERCC2 UGT1A1 LPAR6 TSPAN12 COL7A1 KL BEST1 HADHB DUOX2 LTBP2 SPINK1 HADHA GJB2 SERPINA7 EDA TPI1 RAB18 XDH SLC5A5 DDB2 TG SLC30A2 F9 FGFR1 ADGRV1 GTF2H5 SKIC2 EDN3 MPLKIP TCOF1 LIPH PPOX SOX17 EZH2 C1GALT1C1 GATA1 RYR2 CD40LG SCARF2 CAPN5 LRP5 GATA4 TBX3 COL6A1 LTBP4 UROC1 GDF1 VHL FZD4 TSC1 ABCC8 SOX10 CDH23 RET MOCOS FAH HOXD10 ANKRD1 KRT74 BTK POLR1C ERCC8 FGF23 NKX2-5 CASQ2 MITF MYO7A VWF ATM NDP PDHA1 IYD PCDH15 LIPA SAMD9 WNT10A PAX9 ZFP57 CACNA1C WFS1 THBD WRN MED13L COL6A2 CALM1 KRT13 TPO FMO3 UVSSA IRF6 ERCC3 DDX11 ERCC5 EIF2AK3 EPG5 TRMU ADAMTS13 CFAP57 SKIC3 EDNRB

Column: 12859_2015_673_MOESM1_ESM.xls-Humsavar_Fold_1-Gene_Name
Genes (1891): FHIP2A CD5 CCDC93 SPR ARSG CLEC12B HPX SENP6 TSPAN4 ABCB11 GPR87 ZNF263 OR10S1 FGFR4 SLCO3A1 KCNH8 OR52N1 AMZ2 ZNF467 GPRASP1 ATP1A1 SULT1C2 TRMT2B MYH14 TREML2 OR6C2 NIPAL4 ALDH7A1 EFHC1 SNX10 ZNF114 TRAPPC4 TAS1R2 HNF4A BEST1 MPV17L2 CAPN3 GPRIN2 OFD1 PRICKLE2 RALGAPA2 JAKMIP1 PKD1L2 SLC17A3 HTR7 SLC60A1 UBXN4 HOXB7 HIBCH TRIL ZNF470 APRT PRKCA TPH2 PUM3 PRUNE2 TUBG1 CATSPER3 WFIKKN2 TBC1D4 GAPT BTBD10 AQP11 NPVF OR4C13 FOXL2 PCDH11Y HBB CIMAP1D TBCE FNDC1 BORA RADIL CFAP52 AKR7A2 ENPP1 APOL6 AKR1A1 CPT1A DUSP29 GAST PLPPR4 PTPN22 MCOLN2 SERPINA3 ESRP1 ACSM4 GLT6D1 SPATA7 USP36 FAM174B NFATC3 ITGA9 PNLIPRP1 CNTN4 NOC3L BDP1 PCLO PDHA1 TUBG2 CCDC82 BMPR2 DEF6 KRT81 ATP1B4 CCL17 GPNMB NRIP1 PCDHB3 SIL1 LOXL2 MANEA TNRC18 CHRNG CHRNB3 MCFD2 POLR3A CCPG1 TCF4 ZDHHC23 FAM3D SLC27A3 FAM161A SSTR5 LAMB1 ITGB6 TXK CD300C ATP2B1 OR6X1 STAG1 NRTN OXTR SCYL1 ZC3HAV1 AUNIP PTPN13 NCR2 WNT9A PEX26 ASB4 GPRC5A GPR158 FN3KRP IGSF10 GALR3 ERRFI1 BPNT2 LCMT2 OR52M1 HCRTR1 KRT84 PDLIM3 MAGEA10 CCDC42 MC5R ATAD3B NMRK2 ZBTB48 ATAD2B KLHDC9 FAM13C SEMA6A CTTNBP2 MICAL3 CNGB3 MSL3 PXDC1 PCK1 SMO LPCAT2 CENPQ EXD2 FMO3 KRT13 AFTPH MAN2B1 SLC12A8 MAP3K7CL PPT2 ZBTB4 HNF1A PIK3C2A GCC1 PDLIM5 HSD17B2 OR7G1 ARHGEF4 ZNF177 MMEL1 UQCRFS1 ATG9B RNF215 PDX1 GUCY2F EGR1 OR6F1 ZNF200 RRM1 TMEM74B APCDD1 VPS13B CDC6 NDUFS1 ASIC2 EFR3A ASAP2 BBS4 SLITRK4 S1PR4 BST2 MTHFD1 CD48 UTP20 LINGO3 VHL PCDHA1 FLRT2 MYH8 NDP ACVRL1 ARID3A USP45 CHP2 GTF3C4 CKAP2 NIM1K SH3GLB2 NEFL MOCS3 SNTB2 EPB41L5 CCDC38 EFNA5 ZNF333 CLMP THSD1 TFF1 TTC9 TACO1 ZBP1 ZKSCAN2 ACVR2B CIAPIN1 DNAH5 COPRS INS ENG DNM2 ERBB2 PIWIL1 SHROOM3 SOX13 XYLT1 PTPRT TUBGCP6 DMGDH NPHP4 INPP5A PTPN14 ELL3 SDHA DMAC2L OR6N2 PARP9 GUCY1A1 NCOA1 HMGCS2 ELP1 FRS3 EPOR SHISAL2B RILP HPGD SLC22A16 ARHGEF18 SLC25A42 OPRD1 EXOSC9 EYA1 RXFP2 KHDRBS2 DDX55 COL2A1 HLX MIA3 KCNE5 ESPL1 ERI2 ZNF234 MCHR2 TNFAIP3 NPNT BFSP2 PRRC2A SIRAL2 HORMAD2 FHIP2B ENDOD1 OSBPL7 HCLS1 MYH9 WDR35 LRRC23 ARHGAP10 CRYAA OGG1 ALAS2 TOR3A SLC6A17 B4GALT6 NUSAP1 TMCC1 PRCP UIMC1 PPCDC TMED10 MNT AIRE GDF6 REM1 BLK RTL3 IGFBP4 ADAMTS7 GATAD1 C4B PPP2R2D POMC LCA5L KANK3 ENAM CABYR FGF10 THUMPD1 CYP21A2 ABHD3 SCNN1G RPS6KL1 ATP6V1G3 ADGRG7 TAF4 CUL2 KAT6A NABP1 TM7SF2 CCDC90B FIGN GRWD1 NR1H3 LRP3 RAD18 CILK1 DNAJB9 REG4 PBX1 TPPP2 MPO COL1A1 CDKN3 EVA1A AGMAT TNPO1 QDPR MAK THOC5 ICAM4 COPG1 AKR1C3 CD72 ITGA5 EPM2AIP1 PLEKHG6 SP6 NME8 BLZF1 CLN6 TLDC2 ITGB3 FGD6 SRP72 RORA PRODH IGSF9 AASDH R3HCC1 SLA BDKRB2 CORIN GALNS EBI3 TAF1 ARL4A EDA LTB RGS22 KIF27 MXRA5 TIGIT ATP4A QKI SACK1B TACR3 LY75 RNF207 IFITM5 WDR38 ENC1 THAP2 HEMK2 TOR1B SEC23B TSTD2 JMJD4 NEU1 KLK5 SLC39A3 SLFN11 GPR65 ZMIZ1 CAPS PRKD1 NPS ADORA2A IL36RN NEUROD1 ZFYVE27 ATP10A TDP1 RAD54L IL2RA SPINT1 BGLAP GRIN2D CDT1 ATOH1 AP3D1 OR8J1 OR2L2 NF2 UQCRQ EFHB NF1 OPRK1 ADRA1A KIF18A CNTNAP3 SLC9A2 CAV3 RHBDD2 SOCS3 SLC25A2 NHLRC1 SRPK1 MLN EMILIN1 SUPV3L1 NPW FAM221A PADI1 IHH FAM149B1 DCTN4 AKR1D1 MOGAT1 GGCX ALKBH2 SERPINE2 CDK20 PLEKHG1 HOXD3 RBL1 BTLA MOCS2 CYP4A11 COL18A1 CDK17 ATP8B4 IGFL3 FTCD PPL RPF1 IFNK POU2AF1 OR6Y1 AMDHD2 CERS4 C2 RAB11FIP2 STK32B USP42 NDUFA2 COL11A2 EPS8L3 LRRC75B SLC9D1 CFD CAPN12 KLHL28 CEP128 TSPAN1 PDIA4 HMOX1 MLH3 WBP2NL STARD7 YAE1 TAS2R41 TGFB3 KIF15 CTDNEP1 DHODH ODF1 STK11 GYG1 ZNF202 TINF2 VNN1 C1QTNF9 PEX11G EAPP SLCO1A2 ACAD9 ARHGAP27 DSTYK GINS1 PLA2G3 ADM RRP7A PSKH2 TBX18 LCAT FASTKD3 RNASEL SLC9A1 CPT1B QRSL1 OMG OR9Q1 EHD4 GRIA3 ADGRA3 REC8 CHGB RHOT2 ACO2 OCLN HDHD2 ANTXR1 VRK2 HAP1 POLE3 TTLL8 CPA1 FECH FASTKD5 ADAMTS18 SERINC3 MCPH1 CFAP36 TMEM63C PSPH MAP4K5 MAGIX WDR59 MFSD11 ABHD2 SLK KLF5 ERAP2 TMEM114 CSNK1G2 HSPD1 RELCH SAGE1 BBOF1 STRIP2 CHST10 FAM217A OR5B21 CA3 RRN3 TGM6 OR5V1 TRH NTRK3 MALT1 CLCA2 TMC5 MRPS31 PTX4 SULT1C3 PAX8 FAM186B OGFRL1 DRAXIN ANO9 PPIL1 CRISP2 SLAMF8 UNC5B ZNF10 GBP1 KATNB1 TECPR2 ALPG CSNK1E EBF2 VPS33A GRB10 H1-6 PADI3 JADE2 ZNF404 PNLIPRP3 FAM180A MYO1F GGT1 KDM5A KRTAP10-1 ALG13 CEP89 IFNGR2 TTLL9 FBXO3 TM7SF3 LUM TXLNB TMX3 IL11 PARP10 MARCKS EGFL6 PTK2B BCAM SBK2 DSCAM NAPG STK38 DGKB SLC5A9 GLYAT DAG1 ZNF398 OSTM1 TMEM140 LMAN1L GGH COL10A1 SNRK HTRA1 SERPINB5 FADS1 PTH HGD FAM216B MAGT1 NAPSA NCKIPSD ABAT LGALS4 FZD1 KIAA0513 KCNJ2 ZBTB44 ANKRD27 ARL2BP FANCI PRR22 RXRA L3MBTL2 PSMB4 NTSR1 TMEM132B DYNC1H1 PTPRF WDR83OS ACR TREML1 CCIN ITPRIPL1 SASH1 GABRG2 SSX2IP VPS13D TIMD4 SBSPON ADAMTS2 GCK MRPS35 CPN1 PEMT PC FAM90A1 HPS1 SPINK1 AKNAD1 TGM2 STEAP3 APLF IL20RA TAS2R40 RNF157 PDCD6IP FANCB UTP25 ZNF160 HRH1 UGT2B4 KIAA1614 MYOZ3 TNNI1 PDE12 PLEKHG5 FSIP1 URGCP PLEKHG3 HCFC1 SMAD4 CACNB4 CDC7 VPS13C MAPKBP1 STRC PREP YTHDC1 HMOX2 ACAP1 CCNO CRTAC1 GUCA1C KLF3 AARS1 OR8S1 RFX4 C1QA F7 JPH1 MSH6 ABCB7 BOC AMPD3 NBR1 OSTC SRRM1 CCN1 PENK FHOD3 BTC HELLS OPN1LW SRRD COG3 CALCRL UNC5C MGAT2 NOX3 KRT33A IL17RD KANK1 LGSN KRT18 TMBIM1 CLUH BDKRB1 HAT1 ZFR SALL2 RPUSD3 PTS OR10J1 AKAP8 RFC4 CDKN1C SLC43A3 AHSP KCNV2 P2RY4 BCL2 RASIP1 ZNF335 GARIN3 APOB NAA60 EXOC5 PEX10 SQOR FAM171A1 KNTC1 NPC1L1 LACTB UPK2 TAT SKIC3 ZMYM5 LHPP SNRPB LMO7 CNOT4 IFNL1 ZC2HC1A DHRS4 IZUMO2 SPATA9 LPAR1 GRK2 OSCP1 DEUP1 GDPD5 CDH23 L3MBTL4 DAPL1 NR3C2 TARDBP RICTOR EMC4 CLDN16 HELQ FAM114A1 OR6C6 FERMT1 CLDN17 KDM4D TNFSF13 CCNT1 CLDN8 SFTPD RRS1 RND1 JUND TNNT2 DPH6 WDR77 UCHL1 ZNF502 BCHE TBX20 SASS6 MCEE OR13C3 DHX38 HOXA2 DIS3L2 CBR4 WDR76 RSPH10B2 FAM120A UBQLN3 TFAM NSD3 SNRPB2 HSD17B1 PDPR PALD1 HTR1E PODXL2 C6 HTR4 B3GNT4 LENG1 NKX2-5 APLNR LIPE TSSK3 HINT1 GUCY2D MYLK XPA EPHX4 NCDN SLC25A43 KRT32 PHOX2B RARS1 LRPAP1 KRT75 SYDE1 ADAM30 ZBTB21 SESN1 UBIAD1 CCL22 CRYBB1 TNFRSF8 RPL11 DPAGT1 ADAM2 CPED1 PEX1 CUX2 VWCE NFKB2 BMP2K RPP40 LRRC63 SNED1 APOE SLC18B1 IMPG2 IAPP ANO1 LAMP2 GPC5 FHAD1 GIMAP7 EIF4G2 HS3ST2 CATSPERD MAPK9 LMTK1 EMC9 VCP CSNK1D GADD45G RARS2 SMG8 SLC5A6 RASSF9 TAS2R1 HOXA13 ARFGEF1 CA8 CCDC13 H2BC13 LRP2 BRWD1 MTERF1 PCDHA11 UBA6 ZBED5 SFXN1 GPX3 MAP3K4 CPO OR4D1 TRIM22 MACF1 FGF11 CC2D1A PSD3 PHC1 PCDHGA3 CCDC127 TYW1 COPE SUCLG1 CD300LD HCCS CYP4F22 ARHGEF28 FMO1 RPS6KA4 DDB2 IKZF2 PRKX CBY2 EFCAB12 MAN2A2 NHERF1 DENND5A MYF6 FRY WWC2 CD244 CCDC60 SLFN5 NOL11 PLK1 JSRP1 SNX8 OR13D1 MAPK14 GLYCTK CCL5 ELK3 EXD3 SUN1 LLGL2 TBCCD1 KCTD8 ZBTB22 SYNGR4 CREB3L2 ZNF45 KIF4B RAB37 LMOD3 IL6ST PPOX SLC19A3 SLC1A7 INSYN2A ZCWPW1 TSPAN8 ABCC10 APOBEC2 KASH5 LYAR NPFFR1 RMI1 KCNQ5 FOXI1 CFAP43 MICALL1 MYO18A FKBP10 NOTCH4 NAV2 ERCC4 GPC4 OR4K1 SLC5A2 TGM4 ARID1A KRT2 MYO1B PHF21A ATP2A2 CLSPN SSR1 OR9Q2 CACNA1H RPL28 DGCR8 SLC36A4 NFKBIA NEFH GMPR AEBP1 OR4S2 APOL2 KCNMB1 PCNX2 WARS1 OR52E4 PLBD1 ALG1 PIK3AP1 ZMYM4 ULK1 NDST4 ADGRF4 XRCC5 AKR1C1 CDO1 RERGL SSMEM1 SETX PHF21B EGR2 PITX3 ZCRB1 SPINK5 STAG2 RNPEP NEURL4 MPDU1 DNAAF10 NAGPA DLG1 NOS3 ZNF229 ACSF2 CR2 GPLD1 PHF2 FETUB SLC11A1 TMPRSS12 AFM EDN2 ITGA10 SH3TC1 ACVR1B TEAD4 PRRC2C ERI1 UGT2B15 SLC25A38 KDM4B ASCL1 FMO2 HS1BP3 FANCG ZNF280B FUT4 OR2A5 MTUS1 TP53 NAGS C4BPB PAX3 BARD1 KDM5C SLU7 POPDC2 RB1 MPI STK16 ACOXL HOXC13 P2RY2 MTERF2 COG6 PHKA1 AK2 PRKAG3 ACCSL MTMR6 TAPT1 SERPINB7 FSHB BTBD16 CASP8AP2 KIAA1328 TSPO BPIFA3 TOMM20 LZTFL1 PCDHA5 MIMS1 VPS53 TRIM25 MMP8 OTC FAM47A ACTG1 MCM2 CD55 PPP1R3A NXPE3 AGRP NPHS2 SLC22A9 MID1 HSD17B4 SYP HIPK3 CRTC3 BSN BRCA1 ADAM29 CXCL11 FLT3 OR4A16 NPAS2 KHDC3L HSF4 RFX1 ZDHHC14 TAS2R7 KIF13B SMC1B CGREF1 TIGD5 KIF20A PHYHD1 SPZ1 TMEM44 STK17A CELSR3 TEX264 RIPK4 PLA2G4D RNASE11 APOC1 BICDL2 ARL4D NFAM1 PPP1CC OGT H2BW1 LARGE2 TAS2R42 CCSER1 ATP6V1F GPX2 MUC5B OR2G6 GEMIN6 CAD ANXA8L1 YDJC PCDHGA6 MUC6 DGKI TNR RAB7A CCM2 FSCN3 FBLN1 OR5B17 LUZP1 NSL1 GOLGA1 SPPL2A OR56B1 FFAR4 ZNF469 PPFIA3 AMER2 FA2H BCL9 SCN9A PTEN ATP2C1 CHRNB2 TNN VSX2 MRPL50 OR4D6 C3AR1 UGT2A1 NHS COL24A1 CBFB MYOC SCLT1 CBLB DEFB125 OR2B11 SELE RPL10A MADD IMPA2 PCDHA6 RESF1 HEY2 ARHGEF37 ZNF461 ABCA6 FANCE MYSM1 F12 TINAGL1 TWIST1 FBXO42 OR8K3 WDR55 SEZ6 PIGV SUSD5 GTF2F1 DRC9 SH2D2A SLC4A1AP ZNF175 RANBP3L ZNF875 NMU RASAL1 C9 PGM1 TNFRSF11B POMGNT1 SCRG1 B4GALNT4 FCRL6 SDC2 ZNF391 RPSA GFER QRFPR MGST3 OR52E2 CTF1 ZNF311 FBXO8 SPO11 TRIM26 MOGAT2 SMAD2 SEZ6L SRSF5 ITGA8 EID2 OOEP PIGA ARG2 HOOK2 IL12RB1 ZNF446 RPL13 CLNS1A LONRF1 GC COBL SPAG11B TDP2 TAF10 PIMREG CBR3 DNAH3 YARS1 TOGARAM2 POC1A STK31 ALKBH4 DDX49 ITPRIPL2 MAGEE1 PKN2 PURG NUCLEOLIN MYH4 PLXNC1 TIFA SPN LAMC3 ESS2 UBD GNMT EPM2A KLHL12 STXBP4 CUL4B MEIS1 CXCL3 SPATA2 SP5 DENND2B NFKB1 IKBKG ARAP3 TNS1 SLC7A7 SYNDIG1 MGP SLC35D4 DAW1 STOX1 CNPY3 SNX25 NCR1 ZNF25 GALC RAP1GAP TENT5D FLVCR1 PLAGL1 TJP2 FBRSL1 NUDT22 GPI GALK2 TSPAN7 FBXO2 NR0B2 NPY IYD NUDT11 CCDC27 CPA3 TNF CSF2RA XYLB TOMM34 SLC44A4 STXBP5 ASIC4 CFDP1 KLRG1 AVP COMP AFG2A COMMD8 CHRNA3 PTCH2 GJA1 INO80B B4GALT4 DCAF4 DACT1 BECN1 KRT17 TUBB4A HYCC1 NEURL2 ZC3H12A CENPT MYOF FGG PINX1 TAB2 TNP2 PCDHA3 SAG DYNLRB2 KIAA0825 KMO IRX3 TMEM123 ABL1 KLF6 MAB21L1 CNR2 STEAP4 GRK4 PIGX PLOD2 CLEC4A LMOD1 SLC25A27 TPK1 NR1I2 TRAK2 ABLIM3 IGFBP7 ASPG MYL4 PEX16 NLRC5 ACE WNK4 CEP120 SPECC1 ANXA10 METTL21A C1QTNF1 PECR TNFRSF19 HIVEP3 TMEM108 MKNK2 CCDC170 KIR3DL2 PHYHIP CASR CLIP2 AHRR SORD PPP1R18 ERCC6 GABRA6 SCD LIG4 SNX15 LGR6 EPAS1 ID3 FBXO36 PCMTD1 NUP210 DNMT3A KRT35 GABRA4 FOCAD CDX1 SOX21 OPN1SW RAPGEF1 GAL3ST3 BATF3 IFIH1 CSRNP1 RAB27B SLC6A4 RABEPK STXBP5L PCYOX1 ACADSB SBK1 GTPBP8 HBG2 HOXD4 MED16 PRKCQ SLC16A1 HNRNPF NANS LRRC47 STAT1 MEFV SLC20A2 OLFML1 DDX11 GNAT1 DKC1 TAX1BP1 ZNF501 EGLN3 CSF1R PKLR CLSTN1 P3H1 RHBDD1 OR5B2 LSS EIF3J LHX4 SLC18A3 NDRG1 DNASE1 OR1N1 TMEM119 CDH16 SOST FTO CD46 XPO4 SLC41A3 ARMC3 PTPRCAP FAHD1 PGLYRP3 ZDHHC4 CDC37 CTNND2 PLSCR3 SOHLH1 HMGN2 LIPH CCR4 XRCC4 ARHGEF10 ATPAF2 CALML4 KIF7 RASGRP2 SPNS3 ENDOG EDARADD SPTB ANKS6 PSTK STK32A MRGPRX3 TCL1B CHCHD6 ANKEF1 KCTD18 LAMP5 TREX1 PRDX3 PLSCR5 FANCA H2AZ2 PLA2R1 FAU KCNJ3 ECHS1 TMEM106B JTB PKD1 DOK7 MED17 LIPN LIMCH1 VAX2 POF1B PIAS3 ZNF474 ZFP64 ZMYND10 NQO2 SACM1L GAD1 CAVIN3 RNF17 GZMB LYST TIGD4 PIGS BAAT RTP4 FBXL16 IGSF5 PLA2G7 NCKAP5 IL12RB2 PAPPA2 NAP1L5 IQCN GIMAP1 REV1 LRAT RMDN2 CACNA2D2 FOXA3 NOXA1 SLC36A1 ABCA10 STN1 PLD2 OR7E24 FEM1A NTN3 TMEM14C CYP3A4 EIF2AK1 GCKR SPACA7 SIK1 EDAR DHRS13 SPMAP2 REN ALG2 PNMA2 IFRD1 PNPLA4 CDK6 ARB2A MPL ENTPD2 ZBTB26 LRBA XIAP GPR153 ACO1 DYNLT2 FGFBP3 EGFL7 URB2 PARD3B TCF19 PRAME ZNF236 VSNL1 ALDH4A1 RBM47 ILDR1 KIAA0408 PACS2 MRPL48 RPL36 ARL16 PARD3 STAT6 WDR62 DCAF12 FBXW5 NOP9 HAS1 PLPP6 GAREM1 PKD2 CCL8 ASZ1 ADAMTSL3 ADCY6 B4GALT1 IRAG1 ASB16 JAG1 CNOT1 GHSR KMT2E TMEM38B PIGN EIF4E1B TBC1D21 ARSL LIX1 OXSM NDUFA1 GLRA1 SOS1 LRRC38 P3H3 DDRGK1 ADGRG6 ZNF414 CLPX VPS4B RBM39 PRF1 TRIM65 TAS2R16 ARHGAP45 CDK11A IL4 ZBTB46 SLC7A5 NEMP1 TFAP2D DRD5 UPF3A SMIM11 OR10H1 OSM MAGEB3 CD5L CD248 STX5 PTGS1 TAF11 DYNAP LPO PIBF1 RNF111 ALG9 GDPD4 CRACD FBP1 OR6K2 NKAIN3 XYLT2 NUP62 ADRA2A HGSNAT LTF GPATCH3 ENPP2 PAQR7 PDIA5 LMBR1 CNPPD1 GPRC5D ZFP69 ATP10D OR2T1 CHAF1A TMEM117 ZBTB5 KIAA1755 EVI2B PROKR2 INPP4B CRLF1 USP48 LINS1 BNIP1 HYAL2 STK10 GJA9 MBD3L1 GCH1 PROM1 RLBP1 CD96 C1R CDK11B DNAJC15 KAT2B SGSM1 INTS13 AXL CETP RAX2 KRTAP27-1 CDK4 FBXW12 GPR62 PSMB7 DCLRE1C BTNL2 SEMA7A FJX1 UCP3 GUCY1A2 DES SERPINB2 CEP72 ADRA1B PGAP6 PTGDR2 KRT16 DRD2 HUS1 LSM14A NGDN ATF5 WEE2 PRR3 SLC35D2 WNT4 ODAD1 VWA3A SMIM15 PRODH2 RASAL2 NAALAD2 SLC39A12 CYTIP PPFIA1 TBC1D8 CNTN5 PRND PDK3 PSMB9 CAMK2G NPSR1 SCARA3 COL17A1 CHRNA10 VPS37C SLC17A6 SYNE3 AGBL1 MRI1 OSBPL5 GUCA1B SC5D VWA5A SCGN RPS6KB2 MLLT6 SLC16A7 ACTR8 MRPS21 WASHC4 ZDBF2 GABRP RAET1L ELAC2 AKR1C2 BBS5 ANKRD53 L3HYPDH TTC23L FBXO38 CAMSAP1 TRMT44 ABCA4 RIGI SMCO1 TULP4 HR GRK7 BLTP1 OXSR1 VARS2 TCF23 LRRC25 STRA6 LMF2 MYO18B LRR1 SLC22A6 BGN MTMR3 SPATC1L HOXC9 KRT79 UVSSA ENOX1 IL17F VASP SNX13 SAA1 ADGRF3 DGUOK GALE NAT16 ADAR H3-5 CCDC146 GATC DDX43 LIPC NAT10 PDLIM7 SH3BP4 NRG3 SIPA1L1 MAP3K9 IRF7 AXDND1 CCNG1 PSMD12 TRPC5 WRAP53 ANLN ZFP2 EEF1AKMT1 CAPN9 ANKRD34C UFD1 CCL26 TAMM41 PCDHB7 OR11G2 ZNF235 OR51G1 FHL5 BAZ2A PHIP KCNH2 PLCL1 DVL3 ACOX3 RFX2 KIF14 OR2D3 CLCNKA WDR87 DVL2 HLA-B BCAR3 CRISPLD1

Column: 12859_2015_673_MOESM1_ESM.xls-Humsavar_Fold_2-Gene_Name
Genes (1893): NAP1L3 TMEM154 NDUFA7 CLDN19 TTBK2 ACADL ASPM YEATS2 CEP57L1 OR2W1 GPRIN3 CHI3L1 MYORG DHH RFPL4B HLA-DQA1 S1PR1 OTUD3 ABCA8 PRR5L POLR3K PRKACA RNASE10 HRNR ROGDI CEP162 ZNF576 CCDC125 MDN1 OR14J1 TTC4 NDUFAF1 OR52R1 CRTAM RNASE9 NPY4R LARP4 MEP1B FAM222B ART1 PSME2 OR10W1 LAMA5 RNF167 HEXD MECP2 TBXAS1 ABCD2 MSRB2 AAMDC WBP4 UPK3B VPS18 PCK2 COPA SCGB1A1 PTPRM HELB ZNF214 HEPACAM2 CDPF1 TOGARAM1 NECAP2 DHX37 TRMT10C PCNT ZP3 OR6S1 SERF2 EVL HSPA9 DHX34 PHKA2 ACADM VPS41 COX4I1 H4C1 ADAMTS3 LPP ZNF683 CCDC191 ECHDC3 PARP4 TAS2R38 TTC39B ZBTB45 MAPK13 JAG2 VMA12 IMPACT UVRAG ZNF782 COL27A1 ACAN FGFR2 UBTD2 ROCK1 SHC1 OR10A4 SON SIGLEC15 ARG1 SLC22A3 DHRS2 KDM6A PIH1D2 ADGRG4 SLC2A1 LILRA6 MEX3C MARCO PEX6 SLC9B2 PRPH2 CPXM2 MRS2 CFHR1 PIK3R4 AMPD1 SYCE3 NUCB1 OR10H3 CBFA2T3 DHX36 GDPGP1 PCDH19 RSRC2 NDUFA13 RFTN1 SLCO2A1 TESK2 TRIM58 IER3 RAB33A PDCL DTNB ZSCAN25 KCNS1 SDCCAG8 APTX POFUT3 PMM2 SRPRB MED12L GPBP1L1 TLR2 FRAS1 NYNRIN OMA1 CRYGD NMT1 DDX4 PLA2G5 SAMD9L DENND1B SLC29A4 CCNB2 EXOSC7 ZNF518B UBQLNL ALG6 CAPNS1 OR10G3 COQ4 LMX1B MICAL1 ZW10 ADAMTSL4 ADAMTS1 ALDH1A2 SMPD2 F9 EXOC3L2 SDC1 CYTH4 SORCS2 ASB17 NUDT7 ZP4 VCAM1 NEK7 SERPINE1 SLC44A1 MPDZ RAD17 KCNC3 CDKN2B RBM33 IL1RAPL2 DICER1 PREX1 USP54 TMEM43 RPL23A FER ZNF16 PRKAA1 KCNH4 SARM1 TNFAIP6 DGKG BCKDK MEGF6 SDC4 CARD6 ID1 DCHS1 SEPSECS MAPK12 SPRY3 FRG1 ZNF804B MAP4K3 TARM1 CCDC30 WDR37 TMEM63A STK25 LRRC4 OR7A17 E2F5 ITIH3 ARFGAP2 MSX1 SLC7A14 GPHN ZNF473 IFI44L BST1 CBX8 CA6 MYBPC2 BLVRB NDUFA3 ZNF705A RNF175 SLC25A13 BCAS3 PITX2 SMARCAD1 MYRF EPHB3 TTPA ACTA1 FABP7 SHOX BEST4 SLC46A1 KRT76 FRS2 COA5 XK PDIA2 NUBP1 FDXR ZNF37A EGFLAM NDUFAF4 CCDC88B GNA15 ZNF488 OR10R2 ZSWIM5 PCDHGA2 RTL8C FCGR2A ASPA DTX3L ARX CHRNB1 MMAB SPATA22 RASA1 ADPRS ESRRB ECT2L PTAFR CPQ GLE1 MSTN SLC45A2 RMDN3 IL27 TFEC OR5K3 CD22 TSPAN16 BAX USP30 BAIAP2 SUB1 ADAM8 RNF182 CHST13 DIAPH3 LRRC37A3 KCP CHMP4C AQP1 SLC16A11 KLHL40 GTSF1L HERC6 TASOR2 CACNB3 IQCF1 KIF11 PRXL2C TTLL1 SERTAD1 CSF3R VENTX DIAPH2 PLPP2 MRPL40 ATXN1 RMDN1 TLE5 DDX5 DCAKD HEPHL1 KDM3A SCARF1 SACS CMA1 CILP ZNF140 ZNF607 IGHMBP2 FOXS1 NLN PLCB2 SH2D1B METTL21C CYP4F3 OR52B6 CYP2C9 KANK4 PIR ORC4 CROCC ZC3H7A ART4 PNRC1 RAD54B KMT2A LPAR3 TMEM204 CEBPZ ZSCAN30 TAF1C REP15 IL3RA RAN DNAH12 TRAPPC8 SPEF2 RARRES1 FCRL1 CCDC7 SUSD1 POLR1A LAMA1 OR51E1 KANSL3 TPMT SCARB1 SYNGR1 EEPD1 ZNF219 CTSZ ZSCAN20 PDPN TTPAL NMBR PIK3CA SLC12A1 RIN2 AP3S1 ATP10B TAOK3 GLYR1 NRAP ACTN1 IL22RA1 TAS2R8 SMYD2 ZFP62 APOC3 ZNF546 RTN2 RAC2 RUNX2 ADIPOQ OR1E2 TONSL SERPINA10 S1PR5 UBA1 ACSM1 MMACHC HGS NKX2-8 TRARG1 SETD2 CNGA1 ZNF839 RPL36AL LONRF2 NAIP NTPCR MMP14 CDC5L POC5 TSPOAP1 MYO5C CYB5R3 ZNF596 TAS2R14 ZNHIT1 MYO7B SYTL3 SLAMF1 SGSM3 MAML2 RSPH6A PITX1 LEFTY1 PCDHGB6 C5AR2 CHRND IGF1 TMEM61 ZRANB2 MLH1 ZBTB11 PLPBP SCAF11 SUN2 TRIM42 SIX1 NALF2 SCNN1B TXNDC15 ITGA4 MCAM TMEM132D GSTP1 COL23A1 NLRP7 BCOR NCAN ZNF768 GPR50 KCNE2 CASP6 BBS9 TIPIN TGFB1I1 CLDN25 GABRG1 TRPA1 ZNF512B INCENP NUP210L CBX2 AGL DLEU7 TNNI3 SYTL4 SLC5A3 KCTD3 PPP1R12B ENPP4 ISG20L2 PDE3A ZSCAN32 ASPSCR1 PACSIN3 UPF1 IHO1 WWC1 FGF3 TBC1D5 POLR3E GRIN1 MPPED2 OR5D14 GALNT4 AIP PLEKHH2 WIPF3 TRABD2A AK1 TRIM68 QPRT MDH2 NOP58 HAUS5 ZNF81 PDE4DIP POLG2 NAV3 POP1 SCAMP3 TC2N ANXA2 EZR EFNB3 CYP26C1 OR2T27 DDX46 TDRD7 ALG8 MAD1L1 FNDC9 NKTR CMYA5 SLC22A4 IGF2R ASPRV1 TNRC6C CKB TMEM176B HMGB3 ALPI KIF2C GPR3 IVD TXNRD1 VILL SPAG8 PPEF1 SOCS2 GK ARHGEF1 USP18 GPC6 KRT82 OBP2A ZNF579 CPNE5 ZNF280A POGLUT1 CARS2 ZNF180 CPAP STK38L ANXA13 ZNF18 ZNRF4 ALB RGS13 SENP8 PXMP4 ZNF248 OR1N2 CANT1 DHX32 MASP1 COL6A1 PDE7A PPIP5K2 SLC47A1 TAF1B TRIM40 MTO1 ZSCAN31 ZSCAN29 ARV1 CUTC OR8B4 EIF2B3 IL9 AKT1 COASY ZNF283 SLAMF9 AGPAT5 NAT2 NLRP9 ISG15 CEP152 CHST6 ZNF365 TPI1 TENT5A MTX1 CHRAC1 HUS1B OCA2 CERS2 OR2A14 CEP295 IFIT1 OR4K14 ENDOV DNM1 SLC22A2 FOXA1 TSPYL5 PNKP IL10RA COMT PDE4C ZUP1 RNF144A ALX3 MAFB PDGFD FAM91A1 B3GALT5 KRTAP4-3 NOAZFP BMPR1B DSG3 CDH7 DSC1 DNAI3 HELT PCDHA4 IL10RB STARD9 GSTT1 CNNM1 ZFP57 PMPCB UNC45B CPXCR1 MORC4 TLR3 SWAP70 ITGB2 SH3RF1 PDCD10 PCDHB15 CPSF3 SFTA2 PRSS1 PRMT6 UBR2 CHPT1 PLS1 AIF1 A4GALT TRIM38 BTG1 ZNF831 DHCR7 SLC22A11 TP53BP1 MRPL30 PCDH15 GSC2 PCBP4 PRKAA2 PPP1R36 CST8 ZNF583 PHACTR3 EMID1 TTC33 ITGA3 CELA3B C3orf52 POLR1G FZD3 PLXND1 MYO3A CCR5 FIGLA SCAMP4 GLIS1 PAQR5 UQCRH IL1R2 SERPINI1 STK33 ATF1 ABCC3 MYOM3 FAM221B MKKS F2 ADCK2 POLH HMGB4 NR2E3 RPA1 VARS1 SOX9 VCPKMT PRDM14 SGCE CCBE1 SPATA32 NAGLU IL17RA CYP2U1 TLR5 RNF149 OR9G1 GATAD2A PCDHGA7 PLAG1 KCNH7 NUGGC OR2V2 SMPDL3A RAB14 SMAD9 MPEG1 TCERG1L NPBWR1 SCN3A EQTN PAN2 RAB36 H1-4 ZNF518A IL4I1 GDF5 TEAD1 TUBA3E HECTD2 STAT5A CHFR SCARF2 CCDC71 FOXRED2 ANKRD17 PPP4R3B UFSP2 PAMR1 PDLIM4 GRHPR METTL13 DAPK3 PTGER1 CFC1 L3MBTL1 RPL37 GBP4 GRP ACER2 CRISPLD2 LECT2 WDR27 NCOA3 ACTL9 CA1 NPR1 RANBP2 FAM170B FPR1 DPCD ROBO3 ZPBP2 NUDT19 POLD1 KYAT3 MN1 EIF4A2 TENM1 SRP14 EREG THEMIS H1-8 GDE1 DRD4 TAF3 P2RY10 PHF1 CCDC51 SLC2A14 TAS1R1 HOXC11 SNX1 FILIP1L OR5A2 TTR VN1R2 RFXANK PSKH1 ZNF532 AMOTL1 GMPR2 PWP1 HOOK1 ASIC3 CPM ZBTB3 SHPK INSL6 PRPS1L1 TRIM55 GARIN4 PODXL AQP6 PLEKHH1 MTREX WDR19 PON1 NDUFS8 ZSWIM1 CAMK1 BPIFC DMPK GET3 TAGLN ALCAM PRMT9 CCDC122 MMP20 OR9K2 CCNQ BCAS2 FGD1 PKN1 OR7D4 VMO1 DUOX2 HAS3 EMG1 BAG3 CYSTM1 VPS8 P2RY14 FADD ZNF800 ANGEL1 CHEK2 ABHD12 CYP2E1 TRIM10 HADHA PAPLN SPDL1 GTF2I OR5T2 ASCC3 SLC10A2 SHOC2 NUMA1 GABRR1 ZNF593 OR2T6 FER1L5 MCUR1 OVCH2 SLC5A10 SAAL1 ZNHIT2 KLK1 LRCH4 OR6B1 FGD4 LCN15 ZNF516 TIMM21 ALDOA SVOPL TP63 FIZ1 ESCO1 SRPK2 ZP1 CEP290 UCP2 ATP5F1B CIZ1 OR52I2 DDX20 IGSF1 TNPO2 LPIN2 POMT2 ABCG2 ZNF239 SYT8 CHRNA2 NFE2L1 FGA TANGO2 SACK1F RANGAP1 SLC13A1 FSD1 ITK QPCT IFT54 COA7 OR8K5 COL16A1 VWA3B KARS1 TRIO ZNF366 GTF2H5 FBXO43 PAH BCL2A1 PHF14 SFRP4 DDX60 SIPA1 ARNT2 SUGP2 BMP3 FAM3A CHRNA5 ZNF790 ERCC5 APOA1 AGTR1 IGSF11 ZNF541 HTATIP2 MPV17 SLC67A1 FBXL13 FAM151A GAPDHS AMFR BPIFB4 MARK1 BHLHE22 PANX1 PES1 HLA-DMA PCDHGA1 PDGFRB SLC16A9 FBXO34 ACAD10 ENTREP1 CLCC1 ZNF574 DCDC2 RAB3GAP1 STXBP3 HCFC2 NECAP1 SLC39A14 FKBP4 GABBR1 SPARCL1 LCP1 CNNM2 WDR3 LYPLAL1 ENTREP2 IPMK YBX2 RHBDD3 MYOM1 TCAP TNFRSF25 HK3 GLA STX18 LRRC66 ARHGAP5 CYP7B1 RGS9BP CLRN3 ADAM17 CDHR1 EXOC4 MAP3K2 OR8A1 SH2B3 CYCS MYL5 IFRD2 FLACC1 LIPF LSM12 TCF20 KLKB1 RSPH14 INSR DTNA MRC2 IL21R TMEM106C ZNF853 ATP6V1B1 BTN1A1 CNNM4 SP4 ITLN1 OR5L2 ORAI1 PRCC CARNS1 ELAVL4 LTBP2 PLIN3 LRRN3 PANX3 RELN CNOT2 ADAMTS5 ATAD5 NHLRC2 MGARP ZIC3 TBX6 CDC42BPA ARL14 KISS1R CWF19L2 PGLYRP4 PGPEP1L FAM3B HINFP GAL PRLHR NGFR PCCA TCHH KLHL26 DTD2 TEX36 SKAP2 SLC25A5 TOE1 PLA2G4C PCDHB4 NUF2 APOBEC3B ZSCAN16 TGS1 ALDH1A1 DYSF INHBE GPD1 CD93 INMT SLC26A1 WAS LRRC31 MASTL PI4K2B EGFL8 OR8B3 SBNO1 EML3 PTPN3 AGAP2 ZZZ3 GPRC6A ZNF276 SPATA6 GSTM1 PDGFRL SUOX INSL5 SIGLEC8 ZNF668 AUH KRT19 DEPDC7 ADAMTS13 SLC26A2 CFAP97 AMPD2 UBAC1 MPZ GLIS2 WDR11 VIL1 EIF5 WLS CD180 CENPU WDR49 DISP2 ALKBH7 DDX3X CTRB2 OAS3 TTLL5 NTHL1 ZNF846 NKAIN4 SYNGAP1 STPG1 LRIG1 OR10K2 SAV1 THAP9 ECEL1 SLC38A4 CYLC2 TTI1 ANXA11 VWA5B2 DDX31 ABLIM2 ST3GAL3 WDR53 SNAPC4 UTP4 GPR83 MYO1H MED1 TTLL2 PRUNE1 HCN2 SUZ12 TRIM29 MRPL49 ZNF584 GPR174 B2M SDHB GPATCH2L COL1A2 EDN3 EGLN1 DMBT1 FURIN BDH2 EMILIN2 ZBTB38 EFNA1 CFB GSTA5 CWC22 HCRT GPC1 NOMO1 RRAD SUFU USP17L2 RPUSD4 CNTN3 CPVL MTRR ATXN7L2 ERLEC1 TOX3 LAD1 KRTAP3-2 DYTN NRAS NOP10 OR1L8 CRYGC OR8H3 TM4SF19 PLEKHA4 SERPINB10 B4GALNT3 PIP4K2C RASSF4 EPB41 GLT8D2 MYRIP PRAMEF12 AURKAIP1 HES7 OR52H1 ZNFX1 CNTN2 STX3 SAXO1 OR1E1 MEOX2 ATN1 CIAO3 ALG11 MRPL53 TNFRSF4 ZNF358 KRT14 PCDHGB5 SCRIB KITLG SLC2A11 ADA2 LY86 ANGPTL4 FBXO10 HTR3B ISX PHGDH TBX3 ZNF485 PRAM1 DNTTIP2 FASLG PRR14L UBASH3B HAO2 CHST4 DLG5 MBLAC1 TBC1D19 SCGB3A2 ZNF75A CFL2 THEM6 OR1Q1 SLC22A14 STK4 SMIM1 B3GNT7 MROH6 NFYC CYYR1 MROH7 LAYN ERN1 HACD4 SLC36A2 TNK1 TMEM54 ZNF805 ETV1 ST13 CDHR5 THBD VCAN PTCD3 C1D GPR4 CC2D2A GCGR DPYS MFSD6L VGLL1 MRPL38 ZNF132 SCP2D1 POLR1H TNFRSF10D SLC7A6OS ZWINT OR4E2 CCNI2 CDKL2 CLCN7 MPPE1 PLSCR4 TATDN2 RIF1 GTF2H4 TRAPPC1 IL7R ZNF808 ZSCAN26 POLD4 EHMT2 CLCN5 ATAD3A PTPRU SLC6A1 PNPLA7 GAS2L2 PDZD8 ZNF394 AMELX CCDC175 SOAT2 MTMR8 HYAL3 LOXL1 COCH ZNF707 HIF1AN STK32C MKX SFRP2 CEMIP LRIT3 PAX9 NEK8 OR8H1 MTERF3 PCOLCE2 MLIP SMOX GABRA1 STAT3 OR5M1 DNAH17 PROK1 GRIK4 TGDS NUDCD3 HSD3B7 TBX5 KIAA0753 PLCL2 TRPC4 LEPR HERC2 IL10 PIWIL3 GJD4 KRT38 SMPD1 DALRD3 PRICKLE1 PLPP7 NUP160 TIMM17A GATA6 COPG2 DNAAF5 RASGRF2 PEDS1 ZNF830 CLEC3B CHKA AFAP1 TMEM225 IDH3B TBX22 TIMELESS RAD51B ZNF582 ZNF438 SCUBE3 ITGB7 DDX18 HGFAC GRM8 ADA COL4A5 ZAP70 SIM2 TIAM1 LRP12 SPDEF CXCR5 TRDMT1 AKT1S1 ANKLE2 TAOK1 CHD6 OR51Q1 INTS12 TPP1 KCNJ9 MAGED1 ABHD12B INPP1 PMP22 PHLDB3 PLCD3 DRG2 CD2 ZNF134 DMXL2 ZNF646 TRIM24 SFTPC SIDT2 KIF1A TNFRSF10A EFCAB11 CCDC9 PAK1 BMP4 YTHDC2 KCNS3 LOXHD1 ALPK3 PHLDA3 ZYX DRC7 DRC4 KCNJ11 MAP4K1 CCR2 DDR1 SPRN AQP2 PNO1 MYO7A MCMDC2 NCF1 BLVRA CYP7A1 ARVCF PARP12 CEP95 TRANK1 TTC21A MSH3 ACAA2 CCT5 SLC18A1 SLIT1 BOD1L1 GAS2L3 DHRS1 DPT OR11H6 CRYAB CYB5R2 LRRN4 AFAP1L2 BNC2 TMEM150B TMEM237 HSPB3 DLX5 WNT8B ZNF519 LRRC18 EHF SIGLEC5 FAM162A ZNF711 NETO1 GMPPB S100A5 MS4A13 DNMT3B ABCG4 RPF2 MYH2 ERN2 AKR1B1 OR51V1 SAMHD1 SLCO1B1 TMEM65 AIFM2 ITGA2B KCTD15 OR10T2 ADO ENTPD8 RTBDN TBK1 THRB NTRK1 F2RL1 PARS2 ANKRD10 SETD5 MERTK CASD1 SLC26A8 PROSER2 VWA7 CDAN1 GMPPA GTSE1 TNFRSF1B UBXN1 ZNF184 SRPK3 P2RY11 SEC14L1 ZKSCAN7 CACNA1C NPPB PNMT LYPD5 CTBP2 ALG14 RDH12 FOXM1 SPNS1 ROBO4 KLHL27 TCHHL1 STAM HARS1 CYFIP2 RHBG ELAC1 COG8 PALMD FBXO11 ZXDC ZNF862 ZNF658 RALY ZNF329 RNF32 ACAT2 ZNF471 FSD2 ZWILCH NES CMSS1 DPM2 OR52L1 WFDC3 ZNF799 FKBP2 SLC11A2 LRRC71 SMCO3 KCNJ12 NSA2 MMRN1 ASXL2 WNT1 CUBN ARR3 TOR1AIP1 ZNF445 ZNF771 SCAF1 ADAT1 KIDINS220 RPL8 UMOD CKAP2L B4GALNT1 TVP23B ATG5 OPA3 SLC26A9 BAK1 GDF15 ZZEF1 PGM2 GPR171 GPX6 MPHOSPH10 GSTM4 ADH6 CAMKK2 MGA BCAT1 SHH TOP2A GRAMD4 ZNF674 OR2A25 DYRK1B KCNQ4 MRPS34 PLEKHA2 GRIK1 TEX38 KRT71 RABGGTA NOG ZXDB CSTB LITAF SUMO2 EPHA2 SLC1A1 ZRANB3 NFKBID EXOC3L4 REM2 ORC6 MON2 OGFOD1 SCN7A HES2 SEMA3F FOXQ1 CCL24 SERGEF ZC3H18 OCEL1 PLSCR1 KCTD20 TDRD10 GNAQ MAGEB2 AIM2 MYO5A OR8D4 ZC3H11A ZNF804A CTXN3 ODAM VSIG10 UQCR10 NUDT5 PRKRIP1 RYR1 S100A9 PRR18 SEC24D TRMT11 IL2RB SCYL2 HLA-DRB1 H1-5 ARL3 HHIPL2 CLN5 CATSPER2 FCAR PTPRN PAX6 NAALADL2 THAP1 ENPP6 OR14I1 IL22 WFS1 TXNDC2 HEBP1 ARFGEF2 RGSL1 IMMT TAF2 RPUSD1 GRIN2C SLC25A6 CMTM1 EIF2AK2 ZNF22 HEATR4 HAPLN1 BRAT1 BRD1 KLHL41 NHEJ1 LONRF3 FAM135B DHFR TEKT3 CNGA3 AHCY BPIFB3 CATSPERB IRF3 BCL6 SLC5A5 SMG5 LRTM1 NDUFA10 TMED1 AMBN ATP5PB MAP4 CYP2F1 SLC4A11 MYCN NID1 CYC1 CTDSP1 CTSC SLC6A20 FRK ZNF837 DEFB127 RPS9 SNAPIN ARTN ZPR1 ZNF704 USHBP1 COG7 MRM1 FOSB GBP7 PADI4 GAA DEFB128 MTHFR PIGC MCM7 CNBD2 DNAH2 APOD TRIM45 GRXCR2 EVPL BAIAP2L1 CPB2 PTF1A DISP1 KLRB1 OR2L13 CDH12 CC2D1B CATSPERT PHF13 ZNF556 TSPYL4 ZC3H15 AHSG KIF3A CCP110 CCDC88C HPS3 ADCY2 SNRNP27 WWP1 TMEM70 ARHGAP8 MADCAM1 CIT UROC1 MASP2 MTDH HAMP MKI67 CAPN13 ZHX3 ETFA SCN2B ZSCAN5B TRIM5 HCAR3 PDF RAMP3 BACH2 FOXRED1 RNASE13 ATP11C ABCF3 GMIP APBA2 CCDC57 NUS1 DISP3 ASTL KBTBD8 KRT73 AQP9 RRP36 SLC6A5 MAP2K4 DNAAF11 RAB17 NUP58 GSTM2 GFRAL CEP44 PYGO1 MAP4K4 MYOM2 AMPH KIF25 ITLN2 LCN9 SUN5 PCDHGA10 ADGRL3 GPR84 ATRAID FRA10AC1 SCML4 GJB1 HOXB1 GASK1A OPN4 DRD1 GATAD2B SERPINB12 ICAM2 SMAP1 VSTM2A SIDT1 CENPE SGMS2 PACC1 THG1L DNASE2B BRICD5 SHC4 FGL2 MMP24 SOBP ZSWIM3 CLCN1 AICDA LAMP3 EEF2K CTDSPL CHN1 ODF4 ERO1B KCTD11 NEUROG3 CLGN ADRB1 GPD2 EPHA1 ABHD17B PLA2G4A TCEAL3 RBP5 FCRL2 GCNT2 SLC2A4RG EMP3 EPHA5 EPCAM DNMT1 PCDHAC1 SLF2 MAP3K20 CALML5 CD40 TRIM41 MAP2K3 PCDHGA11 PLAAT5 G3BP2 OR11A1 EOMES APEH TNFRSF14 TBL3 WDR44 MTNR1B PON3 TRMU PRDX5 CTRB1 GPR152 NANOG PIGM DEGS2 RHBDL3 RAPGEF3 WDR90 AGAP1 KIF24 PTPN11 ATG16L2 HELZ PTPN21 TYMP PLCB4 ARFRP1 TYW5 LAMB4 ZNF454 PCDHB5 SYF2 NOS1 ZP2 APBB3 ZNHIT6 NXF3 RWDD3 RBM38 MORN2 IRAK1 PEG3 WNT10A ARMC2 ALDH1B1 OR5M11 PIK3C2G USP31 HS3ST1 DNAI1 NT5DC3 OSBP FGFRL1 ZNF624 MFSD8 CENPF BLM EMILIN3 ZNF792 MORN1 STAR OR52N5 FGF21 LFNG PEBP1 AKAP1 SKA3 USP26 CYP4A22 ZSCAN4 ELMOD3 HK2 SLC37A1 OR5AR1 BDNF EARS2 ORC5 PAEP KMT2B TRIB3 FEZF2 LVRN CHID1
